Paper: PMC10625816
Gene lists read by software from the paper's tables and supplementary files (Rummagene). Names were converted to human gene symbols, whatever the organism studied; row order is not kept.

Column: cro-2023-0016-0001-531924.nxml--Unnamed_0
Caption: obtained for bone marrow examination. Extensive immunohistochemistry and immunophenotyping confirmed a diagnosis of HSTCL (**Table 3**)  The immunophenotypic features of patients with HSTCLCD2CD3Gamma delta T-cell receptorAlpha beta T-cell receptorCD4CD5CD7CD8CD30CD34CD56TdTTIA−1Granzyme B
Genes (8): CD2 CD34 CD4 CD5 CD7 CD8A NCAM1 TNFRSF8
